Source: Rummagene, which extracts columns of genes from supplementary tables. Genes are given as human symbols even where the study used another organism, and not in the table's order.

Genes (17): HK1, HK2, KLF4, KRT17, LDHA, NANOG, PDK1, PDK2, PDK3, PDK4, POU5F1, SLC16A7, SLC2A1, SLC2A2, SLC2A3, SLC2A4, SOX2
Column: ADVS-11-2410756-s001.pdf-1-Unnamed_0

Genes (10): GAPDH, KLF4, LIN28A, LIN28B, NANOG, PDK1, POU5F1, SLC2A1, SLC2A3, SOX2
Column: ADVS-11-2410756-s001.pdf-3-Antibodies

Paper: PMC11672288
